Gene lists read by software from the paper's tables and supplementary files (Rummagene). Names were converted to human gene symbols, whatever the organism studied; row order is not kept.

Genes (53): MDM2, WNT8B, SPOCK2, CTNNB1, RSPO2, BCL9, NFATC2, PDE6G, TCF7L1, AXIN1, CDH1, CDH5, TGFBR2, NFATC3, MYCBP2, PRKCB, TGFBR1, GBP6, MED12, CDC25A, HDAC1, REST, STK4, CD74, BTRC, GNAO1, CREB3, PLCL2, ATF2, SOX13, AXIN2, APC2, DVL2, IL6ST, VCP, GBP5, DKK4, PSME2, CREB3L3, LEF1, SOX9, RHOA, NFKB1, RAC2, STAT3, TIAM1, CXCL8, ASPM, ARFRP1, CREB3L4, CCN4, PPP3CC, MYC
Column: JCB_201908178_TableS1.docx-2-Unnamed_2
Caption: 2,154 differentially expressed genes (cutoff twofold change >|2|; P < 0.05; Fig. S2 and **Table S1**)  lists significantly deregulated genes in the RNA-seq analysis of epidermal nose biopsies from three control and three HNPK dogs (accession no. PRJEB32103), classified according to signaling pathways  Click here for additional data file

Genes (45): RSPO2, TIAM1, APC2, MYC, GBP5, STAT3, PPP3CC, CDH1, TGFBR1, RHOA, DVL2, GBP6, RAC2, VCP, PSME2, GNAO1, ASPM, TGFBR2, AXIN1, STK4, CCN4, MDM2, SOX9, CTNNB1, BTRC, REST, WNT8B, LEF1, MYCBP2, CD74, MED12, CXCL8, BCL9, ARFRP1, IL6ST, HDAC1, AXIN2, NFATC2, SOX13, PRKCB, CDH5, CDC25A, TCF7L1, SPOCK2, DKK4
Column: JCB_201908178_TableS1.docx-2-Unnamed_3

Genes (122): HDAC7, TSPAN14, CCNF, MYCL, PLAAT4, MCM9, CCNB2, TBX2, S100A2, S100A8, TACC2, TERF2, CDC42, MIB1, RAP1A, CDKN2B, CDC42BPG, NOTCH4, CCNA2, CXCL10, MYBBP1A, PAK2, ATF4, BYSL, TRIAP1, NDRG1, CDC20B, MKI67, CDK5, UBD, CCNE2, DUSP16, MPEG1, IKZF1, CREB3L3, RHOA, CCDC22, HES7, TGFBR2, CDKL5, GADD45GIP1, YWHAH, CEP135, REST, RAN, MELK, APC2, CD74, CDC20, LIMK1, TJP2, ECT2, ASPM, CCNT1, USP36, RPA2, ADAM21, ADAMTS9, POGLUT1, XPO1, RFNG, RHOC, BAP1, TRIM21, SMARCB1, PLA2G4A, CINP, MACROD1, PSME2, USP18, CLIC1, HDAC1, CKS2, EIF2AK2, ELAVL1, VCP, XTBD1, S100B, TXNIP, MDM2, MCM6, RANBP9, CASP8, CDC25A, FBXL5, YWHAE, MAPK6, NEURL1B, MAPKAPK2, PDCD10, FUBP1, ORC4, HDAC2, CCNYL1, CCNB1, USP15, USP53, USP45, USP42, MARCKSL1, R3HDM2, KITLG, CREM, MAX, TBC1D8, SKP1, YWHAG, CRK, CDK7, TRPV2, TRAP1, PTPA, BUB3, PLK1, CCNK, AFAP1L2, CYLD, IRF4, ARF1, CEBPA, CCNG1, CDH1
Column: JCB_201908178_TableS1.docx-3-Gene_Name

Genes (121): XPO1, FUBP1, CDK7, VCP, YWHAG, ARF1, MARCKSL1, CDC25A, CCDC22, CASP8, R3HDM2, AFAP1L2, PDCD10, HES7, ADAMTSL4, PLA2G4A, RAP1A, RAN, MKI67, ADAMTS9, CREM, KITLG, IRF4, BAP1, MYBBP1A, RHOC, CCNG1, YWHAE, TRAP1, USP18, USP53, MACROD1, USP45, MELK, PLAAT4, FBXL5, CCNB2, HDAC2, CCNT1, TGFBR2, MYCL, MAX, CCNB1, MPEG1, TERF2, ATF4, CDC42, APC2, TBC1D8, CXCL10, CCNK, CDK5, MCM9, USP15, CDH1, SMARCB1, TJP2, S100A8, UBD, REST, CDKL5, MAPKAPK2, ECT2, CCNE2, NEURL1B, BUB3, TXNIP, DUSP16, TRIM21, CCNYL1, JAG1, CDKN2B, XTBD1, MAML2, S100A2, CINP, MCM6, NR1H4, TACC2, CCNF, PLK1, CDC42BPG, CKS2, LIMK1, GADD45GIP1, PSME2, CRK, ELAVL1, USP42, CCNA2, CYLD, CDC20B, RHOA, USP36, BYSL, ASPM, TBX2, CLIC1, CREB3L3, CEP135, HDAC1, CEBPA, TRIAP1, CD74, CDC20, SKP1, MDM2, IKZF1, NDRG1, POGLUT1, RPA2, RANBP9, EIF2AK2, PTPA, TRPV2, MAPK6, HDAC7, S100B, PAK2, ORC4, YWHAH
Column: JCB_201908178_TableS1.docx-3-Gene_Name_1

Genes (9): PIK3R5, PLAAT4, SCO2, CCNG1, MDM2, SERPINE2, THBS1, FAS, HDAC1
Column: JCB_201908178_TableS1.docx-4-Unnamed_1

Genes (110): TCHH, RPTN, KDM7A, S100A12, KRT76, ABCA12, PSMB5, KRT26, PI3, KRT2, S100A16, CDC20, ADAR, USP42, USP45, CAPNS1, CLIC4, TAP1, AKR1C3, KRT3, CYP26B1, KRT17, DNAJC1, UBE2L6, KRT78, SMYD2, UBE2T, CDH1, USP53, KRT32, DSG3, EVPL, KRT39, TPM3, HSPB1, PRMT6, CERS3, KRT14, HSP90B1, PKP3, ADAM9, PSMD7, MDM2, PSME2, KRT10, IFT74, TGM5, SFN, TXNIP, NEDD4L, KRT40, KLK8, KRT72, BTRC, KRT5, STK4, UBE2S, DNAJC8, TRIM21, PSMB8, DNAJB4, SETDB1, B2M, DNAJB11, MSX2, STUB1, UBE2H, NCOA3, DNAJC3, KRT25, HSPA2, LIPM, UBE2G1, CRNN, CDH5, UCHL3, DNAJA1, KRT15, S100A2, KLK14, FLG2, KRT27, BIRC3, KDM4C, DNAJC17, UBE2L3, IVL, KRT13, ANAPC7, KRT23, USP15, APC2, DNAJB9, PSMB7, PSMB9, HSPA5, PSMB1, KRT1, SPINK5, ANAPC4, KLK5, PSMA3, SKP1, CASP14, HSP90AA1, S100A8, UBE2I, TRAP1, USP36, HSPA13
Column: JCB_201908178_TableS1.docx-5-Unnamed_1

Paper: PMC7898489
